Paper: PMC12695669
Source: Rummagene, which extracts columns of genes from supplementary tables. Genes are given as human symbols even where the study used another organism, and not in the table's order.

Column: 41588_2025_Article_2411.nxml-Table_2-Nearest_gene
Genes (13): ACAP1, ANK1, APOE, ATP5MF-PTCD1, FLT3, FOXM1, GABARAP, PDE4B, RNF115, SAMM50, SLC22A1, TUBB1, ZPR1

Column: 41588_2025_2411_MOESM4_ESM.xlsx-Supplementary_Data_1-Transcription_factor_gene_name
Genes (30): DUX4, GATA3, GATA4, GLI2, MAFA, MYC, MYCN, NANOG, NEUROG2, NF1, NFATC1, NFATC2, OLIG2, PITX1, PLAGL1, PPARA, TBR1, TFAP4, TGIF2, TRPS1, USF1, ZBTB38, ZFX, ZIC1, ZIC2, ZIC3, ZNF263, ZNF341, ZNF675, ZNF768

Column: 41588_2025_2411_MOESM4_ESM.xlsx-Supplementary_Data2-Transcription_factor_gene_name
Genes (21): FOXJ3, HAND2, HOXB13, JUN, MSANTD3, MTF1, NFATC1, PLAGL2, SATB1, SOX18, SOX21, SPDEF, STAT2, TBP, TEAD3, THAP1, ZBTB32, ZNF263, ZNF354C, ZNF691, ZNF93
